Paper: PMC7655922
Source: Rummagene, which extracts columns of genes from supplementary tables. Genes are given as human symbols even where the study used another organism, and not in the table's order.

Column: Table_1.XLSX-primers-Target_gene
Caption: made the diagnosis of AML and assessed the samples. Patients characteristics were summarized in **Supplementary Table 1**  Click here for additional data file
Genes (39): ADD2, AK1, APP, BMP2, CALR, CAMP, CD177, CD24, CD74, CDK6, CFD, ECM1, EGR1, EIF1AY, ELMO1, EPS8, FLT3, GNAI1, HCAR3, HOXB3, HYI, ITGA5, KIT, LAT, LCN2, LSM10, MMP9, MPC2, PAG1, PPBP, PRG2, PTER, SPIN1, TAF15, TFDP1, THBS4, TP53, VMP1, WT1
